Gene lists read by software from the paper's tables and supplementary files (Rummagene). Names were converted to human gene symbols, whatever the organism studied; row order is not kept.

Genes (26): DIRAS3, FAM50B, GET1, GNAS, GRB10, HTR5A, IGF1R, IGF2R, INPP5F, L3MBTL1, MAGEL2, MEST, NAP1L5, NDN, PEG10, PEG3, PLAGL1, RB1, SNRPN, SNU13, SNURF, TRAPPC9, WDR27, ZDBF2, ZNF331, ZNF597
Column: mmc5.xlsx-Supplemental_Table_4-Unnamed_6
Caption: dramatically reduced in naive lines, suggesting demethylation of both alleles (Figures 5A and 5B; **Table S4**)  Table S4. CpG Methylation Data on Candidate Imprinted DMRsRelated to Figure 5

Paper: PMC5065525
